Paper: PMC9536645 (part 3 of 15)
Gene lists read by software from the paper's tables and supplementary files (Rummagene). Names were converted to human gene symbols, whatever the organism studied; row order is not kept.

Column: ppat.1010867.s017.xlsx-S7_File_sheet_D-Upstream_Regulator
Caption: and 4 dpi showed a negative z-score for tocilizumab (Fig 4C, Biological drug; and **S7 File**)  Upstream Regulator annotations enriched in DEG lists.(XLSX)  Click here for additional data file
Genes (1550): ABCA4, ABCB4, ABL1, ABL2, ACE, ACE2, ACKR1, ACKR2, ACKR3, ACOX1, ACP1, ACSL4, ACTL6A, ACVR1, ACVR1C, ACVR2A, ACVRL1, ADA, ADAM12, ADAMTS12, ADGRF5, ADIPOQ, ADORA2B, ADORA3, ADRB2, AGER, AGRN, AGT, AGTR1, AHI1, AHNAK, AHR, AIM2, AIRE, AK1, AKAP13, AKT1, ALDH1A2, ALDH3A2, ALKBH5, AMBN, AMBRA1, AMH, ANG, ANGPT1, ANGPT2, ANKRD17, ANXA1, AP2M1, APC, APCS, APLNR, APOA1, APOC1, APOE, APP, AQP11, AR, AREG, ARHGAP21, ARHGAP31, ARL6IP5, ARMC10, ARNT, ARRB1, ARRB2, ASAH1, ASCL5, ASNS, ASS1, ASXL2, ATF3, ATF4, ATG7, ATP1B1, ATP1B3, ATP2B2, ATP6AP2, ATP8A2, ATXN3, AURKA, AVP, AZGP1, B4GALNT1, B4GALT6, BAG1, BAG3, BAG6, BAHCC1, BANP, BAX, BCAP31, BCL2, BCL6, BCOR, BDNF, BEX2, BGLAP, BGN, BHLHE40, BHLHE41, BICD2, BID, BIRC3, BIRC5, BLACAT1, BLM, BLVRA, BMAL1, BMI1, BMP10, BMP2, BMP4, BMP6, BMP7, BMPER, BMPR1B, BMPR2, BRAF, BRCA1, BRCA2, BRD2, BRD4, BRD7, BRIP1, BSCL2, BSG, BTK, BTNL2, BTRC, C1QA, C1QTNF1, C1orf35, C3, C5, C7, C9, CABLES1, CACNA1A, CALCA, CALCB, CALR, CAMP, CARD9, CARM1, CASP3, CASP8, CASR, CASZ1, CAT, CAV1, CAV3, CAVIN1, CBFB, CBL, CBX1, CBX3, CBX5, CBX7, CCK, CCL1, CCL11, CCL2, CCL21, CCL3, CCL5, CCL7, CCN1, CCN2, CCN3, CCN5, CCN6, CCND1, CCNI, CCR1, CCR2, CCR3, CCR5, CCRL2, CD14, CD226, CD24, CD247, CD28, CD36, CD38, CD40, CD40LG, CD44, CD46, CD5, CD69, CD81, CD82, CDC42BPB, CDC45, CDC73, CDH1, CDH13, CDH5, CDK1, CDK19, CDK6, CDKN1A, CDKN1B, CDKN2A, CDKN2C, CDT1, CDX2, CEBPA, CEBPB, CEBPD, CELF1, CFLAR, CGAS, CHADL, CHGA, CHI3L1, CHMP4C, CHRM4, CHRNA3, CHRNA7, CHUK, CIP2A, CISH, CITED2, CLCA2, CLCF1, CLCN5, CLCNKB, CLDN6, CLDN7, CLEC11A, CLEC12A, CLEC14A, CLEC1B, CLEC4G, CLOCK, CLTA, CLTB, CLTC, CLU, CLUH, CMTM4, CMTM6, CMTM8, CNBP, CNOT7, CNOT9, COL10A1, COL18A1, COL1A1, COL1A2, COL4A3, COL5A1, COMMD1, COP1, COPA, COPS5, CR1L, CREB1, CREB3L1, CREB3L2, CREBBP, CREM, CRKL, CRP, CRTAP, CSDE1, CSF1, CSF1R, CSF2, CSF2RA, CSF2RB, CSF3, CSNK1A1, CSNK2B, CSRP3, CST5, CTBP1, CTCF, CTDSP1, CTH, CTLA4, CTNNAL1, CTNNB1, CTNNBIP1, CTSB, CTSG, CTSK, CTSS, CUL7, CUL9, CUX1, CX3CL1, CX3CR1, CXCL1, CXCL12, CXCL2, CXCL8, CXCR3, CXCR4, CXXC1, CYB5R4, CYBA, CYBB, CYLD, CYP11B1, CYSLTR1, DAB2IP, DACH1, DAXX, DAZ2, DCN, DDB1, DDB2, DDIT3, DDR1, DDX17, DEPTOR, DES, DHX8, DIABLO, DICER1, DIO3, DKK1, DLC1, DLX1, DLX2, DMD, DMP1, DNAH8, DNAJB4, DNASE1L3, DNASE2, DNM1L, DNM2, DNMT3A, DOCK8, DPF2, DPP4, DRAP1, DRD2, DTX1, DUSP1, DUSP11, DYNLRB1, DYRK1A, DYSF, E2F1, E2F2, E2F3, E2F4, E2F5, EBF1, EBF4, EBI3, ECSIT, EDN1, EDN3, EDNRA, EEF1A2, EEF2K, EFEMP1, EFNA1, EFNA2, EFNA3, EFNA4, EFNA5, EGF, EGFL7, EGFR, EGLN1, EGR1, EGR2, EGR3, EHF, EHMT1, EHMT2, EIF2AK2, EIF2AK3, EIF2S1, EIF3I, EIF4E, EIF4EBP1, ELAVL1, ELF1, ELF2, ELK1, ELK3, ELL, ELOA, ELOVL3, ENAH, ENG, ENO1, EP300, EPAS1, EPCAM, EPHB1, EPHB2, EPHX2, EPO, EPOR, ERBB2, ERBB3, ERBB4, ERBIN, ERG, ERN1, ERN2, ESR1, ESR2, ESRRA, ESRRB, ETS1, ETS2, ETV1, ETV3, ETV4, ETV5, EXOC8, EXT1, EZH2, EZR, F10, F2, F2R, F2RL1, F3, F7, FAAH, FABP5, FADD, FAM3B, FANCD2, FAS, FASLG, FBXL17, FBXL7, FBXO42, FBXO44, FBXW7, FCER1G, FCGR1A, FCGR2A, FCGR2B, FDCSP, FECH, FEM1A, FES, FFAR3, FGF1, FGF10, FGF18, FGF2, FGF3, FGF7, FGF8, FGF9, FGFR1, FGFR2, FGFR3, FGFR4, FH, FILIP1, FKBP10, FKBPL, FLI1, FLT1, FLT3, FLT3LG, FN1, FNDC3B, FOS, FOSL1, FOSL2, FOXA1, FOXA2, FOXC1, FOXF1, FOXM1, FOXO1, FOXO3, FOXO4, FOXP1, FOXP3, FPR2, FRMD6, FSCN1, FTO, FUS, FXYD1, FXYD5, FYN, FZD7, FZD9, G3BP1, GABARAP, GABARAPL1, GABARAPL2, GAPDH, GAS1, GAS2L3, GAS6, GAS7, GATA1, GATA2, GATA3, GATA4, GCH1, GCLC, GDF10, GDF11, GDF15, GDF2, GFI1, GFI1B, GH1, GHR, GIP, GJA1, GLI1, GLI2, GLI3, GLIPR1, GLIS2, GMNN, GNA14, GNA15, GNAI3, GNAQ, GNAS, GNL1, GNL2, GPAT4, GPBAR1, GPC3, GPER1, GPLD1, GPR37, GPR4, GPS2, GPX1, GRAP2, GREM1, GRHL2, GRM1, GSE1, GSK3B, GSTO1, GTF2I, H1-6, H2AZ1, HASPIN, HAVCR1, HBB, HBEGF, HBP1, HDAC1, HDAC11, HDAC3, HDAC4, HDAC5, HDAC6, HES3, HFE, HGF, HGS, HIC1, HIF1A, HIF1AN, HLF, HLX, HMG20A, HMGA1, HMGA2, HMGB1, HMGXB4, HMOX1, HNF4A, HNRNPA1, HNRNPA2B1, HNRNPAB, HNRNPK, HNRNPR, HNRNPU, HOOK3, HOXA10, HOXA5, HOXA7, HOXA9, HOXB3, HOXB4, HOXB5, HOXD10, HOXD3, HPSE, HRAS, HRG, HSD11B1, HSF1, HSP90AA1, HSP90B1, HSPA5, HSPA6, HSPA9, HSPB1, HSPB2, HSPB3, HSPB6, HSPB8, HSPD1, HSPG2, HTATIP2, HTT, HUWE1, HVCN1, IBSP, ICAM1, ID1, ID2, ID3, IDH1, IFI16, IFIH1, IFIT1, IFNA10, IFNA14, IFNA16, IFNA17, IFNA2, IFNA21, IFNA4, IFNA5, IFNA6, IFNA7, IFNA8, IFNAR1, IFNAR2, IFNB1, IFNE, IFNG, IFNK, IFNL1, IFNL2, IFNL3, IFNL4, IFNLR1, IFNW1, IFRD1, IGF1, IGF1R, IGF2, IGFBP1, IGFBP2, IGFBP3, IHH, IKBKB, IKBKE, IKBKG, IKZF1, IKZF2, IKZF3, IL10, IL10RA, IL10RB, IL11, IL11RA, IL12A, IL12B, IL13, IL15, IL17A, IL17F, IL18, IL1A, IL1B, IL1RN, IL2, IL21, IL22, IL22RA2, IL24, IL27, IL27RA, IL2RB, IL2RG, IL3, IL31, IL32, IL33, IL37, IL4, IL4R, IL5, IL6, IL6R, IL6ST, IL7, IL9, IL9R, ILF3, ING1, ING2, ING3, ING4, INHBA, INHBB, INHBE, INS, INSIG1, INSR, IPMK, IQSEC1, IRAK1, IRAK4, IREB2, IRF1, IRF2, IRF3, IRF4, IRF5, IRF7, IRF8, IRF9, IRGM, IRS1, ISG15, ITGA11, ITGA4, ITGA5, ITGA9, ITGAM, ITGAV, ITGB1, ITGB3, ITK, JADE1, JAG1, JAG2, JAK1, JAK2, JUN, JUNB, JUND, KAT2B, KCNJ10, KCNK13, KCNK2, KDELR1, KDM1A, KDM3A, KDM4A, KDM5B, KDM7A, KDR, KHDRBS2, KIF21A, KIF26A, KIF3A, KIT, KITLG, KL, KLF11, KLF2, KLF4, KLF5, KLF6, KLF7, KLF8, KLKB1, KLRC3, KMT2A, KPNA2, KRAS, KRT14, KRT17, KRT8, L2HGDH, LAMA5, LATS1, LATS2, LBP, LCAT, LCK, LCN2, LCOR, LDB1, LDLR, LEF1, LEP, LEPR, LGALS1, LGALS3, LGALS8, LGALS9, LGR4, LIF, LIMA1, LIPE, LIPG, LLGL2, LMNA, LMNB1, LMO2, LOXL3, LPA, LPL, LRBA, LRP6, LRPAP1, LRRC32, LTA, LTBP4, LTBR, LUM, LY6E, LY6K, LYN, MACROH2A1, MAFB, MAOA, MAP2K1, MAP2K2, MAP2K3, MAP2K4, MAP2K6, MAP2K7, MAP3K1, MAP3K11, MAP3K14, MAP3K4, MAP3K5, MAP3K7, MAPK1, MAPK14, MAPK3, MAPK7, MAPK8, MAPK9, MAPKAP1, MAPKAPK2, MAPT, MAT2A, MAVS, MAZ, MBP, MCAM, MDK, MDM2, MDM4, MECOM, MEF2A, MEF2D, MEIS2, MEN1, MEOX2, MET, METTL3, MFAP2, MFSD2A, MGAT1, MGAT5, MIA, MIF, MITF, MKI67, MKNK1, MKNK2, MLC1, MLLT3, MLST8, MMP12, MMP2, MMP9, MOG, MOGAT1, MPL, MRC1, MRPL12, MRTFA, MRTFB, MSC, MSI2, MSR1, MST1, MSTN, MTA1, MTOR, MUC1, MUC4, MXD1, MYADM, MYB, MYC, MYCN, MYD88, MYF6, MYH10, MYOC, MYOD1, NACC1, NANOG, NBEAL2, NBR1, NCF1, NCOA1, NCOA2, NCOR1, NCOR2, NCSTN, NDFIP1, NDN, NEIL2, NEK6, NEK7, NELFA, NELFB, NET1, NEUROG1, NF2, NFAT5, NFATC1, NFATC2, NFE2L2, NFKB1, NFKB2, NFKBIA, NFKBIE, NGF, NGLY1, NIBAN2, NKX2-1, NKX2-3, NKX3-1, NLRC5, NLRP11, NLRP12, NLRP3, NLRX1, NME1, NOD2, NOG, NONO, NOS2, NOS3, NOSTRIN, NOTCH1, NOTCH3, NOX4, NPC1, NPC2, NR0B2, NR1H2, NR1H3, NR1H4, NR1I3, NR2E1, NR3C1, NR3C2, NR4A1, NR4A2, NR4A3, NR5A2, NRAS, NRG1, NSMCE3, NSUN6, NT5E, NTRK2, NUAK1, NUMBL, NUPR1, NXF3, OGA, OGT, OLR1, ONECUT1, OPA1, OPRM1, ORMDL3, OSCAR, OSM, OSMR, OVGP1, P2RY2, P2RY4, PADI2, PAF1, PAK1, PAK4, PARP1, PARP14, PARP9, PARPBP, PAWR, PBX1, PCBP2, PCSK9, PCYT1A, PDCD1, PDCD4, PDE3B, PDE4B, PDE4D, PDE6B, PDE8A, PDGFB, PDGFC, PDGFRA, PDIA6, PDK1, PDLIM2, PDLIM7, PDPK1, PDS5B, PDX1, PELP1, PEMT, PF4, PGF, PGR, PIAS2, PIEZO1, PIK3CG, PIK3R1, PIK3R2, PIKFYVE, PIM1, PIM2, PIN1, PKD1, PKM, PKNOX2, PLA2G2D, PLA2G2E, PLA2G4A, PLA2R1, PLAGL1, PLAT, PLAU, PLAUR, PLCG1, PLCG2, PLG, PLK1, PLK2, PLK4, PLP1, PLSCR1, PML, PMM2, PNN, PNPLA2, PNPLA8, PNPT1, POLDIP3, POLR2M, POMC, POMGNT1, PON1, POR, POSTN, POU2AF1, POU2F1, POU2F2, POU5F1, PPARA, PPARD, PPARG, PPARGC1A, PPIF, PPIP5K1, PPM1A, PPP1CA, PPP1R3A, PPP2CA, PPP2R3A, PPP3CA, PPP3CB, PPP5C, PRCC, PRDM1, PRDM16, PRDM2, PRDM4, PRDM5, PRDX2, PRKAA1, PRKAA2, PRKAG3, PRKCA, PRKCB, PRKCD, PRKCE, PRKCH, PRKCI, PRKG1, PRL, PRNP, PROC, PROCR, PROKR1, PRR13, PRTN3, PSEN1, PSEN2, PSMB11, PSMB9, PSMD10, PSME3, PTAFR, PTBP1, PTCD1, PTEN, PTGER2, PTGER4, PTGES, PTGES2, PTGS2, PTH, PTHLH, PTK2, PTP4A3, PTPA, PTPN11, PTPN3, PTPN6, PTPRJ, PTPRR, PTX3, PURA, QKI, RAB9A, RAC1, RAC2, RACK1, RAD21, RAD51C, RAF1, RAG1, RAG2, RALA, RALB, RAP1A, RAPGEF3, RAPGEF4, RARA, RARB, RARRES2, RASSF1, RB1, RB1CC1, RBBP7, RBBP9, RBCK1, RBM5, RBMS1, RBP2, RBPJ, RC3H1, REL, RELA, RELB, RET, RETN, RETNLB, RFX3, RGMB, RGS10, RGS19, RGS2, RHO, RHOA, RHOB, RHOBTB2, RHOC, RHOH, RIC8A, RICTOR, RIGI, RIPK2, RLIM, RNASE1, RNASE2, RNASEH2A, RNASEH2B, RNASEL, RNF20, RNF216, RNF31, ROCK2, ROR1, RPL11, RPL13A, RPL21, RPL22, RPL39, RPS20, RPS6KA4, RPS6KA5, RPS6KB1, RPS6KB2, RPSA, RPTOR, RRAS2, RUBCN, RUNX1, RUNX2, RUNX3, RUVBL1, RXRA, RXRB, S100A11, S100A4, S100A8, S100A9, S100P, S1PR1, S1PR2, SAFB, SAMHD1, SAMSN1, SASH1, SATB1, SATB2, SAV1, SCAP, SCARB1, SCD, SCGB1A1, SCGB3A2, SCML2, SCNN1A, SEL1L, SELP, SELPLG, SEMA3A, SEMA7A, SENP1, SENP2, SENP3, SERPINA1, SERPINA3, SERPINA4, SERPINB5, SERPINB7, SERPINE1, SERPINE2, SERPINH1, SETD7, SFN, SFRP1, SFRP4, SFTPA1, SFTPC, SGPL1, SH2B1, SH2B3, SH3KBP1, SHARPIN, SHC1, SHH, SHOX, SIM2, SIRT1, SIRT2, SIRT6, SIX5, SKI, SKIL, SKP2, SLC13A1, SLC15A4, SLC19A1, SLC22A5, SLC52A1, SLC9A1, SLC9A3, SMAD1, SMAD2, SMAD3, SMAD4, SMAD5, SMAD6, SMAD7, SMAP2, SMARCA1, SMARCA4, SMARCA5, SMARCB1, SMPD3, SMURF1, SMURF2, SNAI1, SNAI2, SNAI3, SNAP91, SNCA, SNRPB, SNW1, SOAT1, SOCS1, SOCS3, SOD1, SOX1, SOX11, SOX18, SOX2, SOX4, SOX6, SOX7, SOX9, SP1, SP110, SP3, SP4, SPARC, SPDEF, SPHK1, SPHK2, SPI1, SPIB, SPIC, SPP1, SPRY1, SPTAN1, SPTLC2, SQSTM1, SRC, SREBF1, SREBF2, SRF, SRPK3, SSTR2, ST6GALNAC1, ST8SIA1, STAM, STAR, STAT1, STAT2, STAT3, STAT4, STAT5A, STAT5B, STAT6, STING1, STK11, STK3, STK40, STRAP, STRN, STUB1, STX3, STXBP3, SUMO1, SUMO2, SUMO3, SUPT5H, SUZ12, SYK, SYVN1, TAB1, TAC1, TAF4, TAP1, TAPBP, TARDBP, TASL, TBK1, TBP, TBX2, TBX21, TBXA2R, TCF21, TCF3, TCF4, TCF7, TCF7L2, TCIM, TCL1A, TEAD2, TEAD4, TERT, TET2, TFAP2A, TFAP2C, TFAP4, TFDP1, TFE3, TFPI2, TFRC, TGFA, TGFB1, TGFB1I1, TGFB2, TGFB3, TGFBR1, TGFBR2, TGFBR3, TGM2, THBS2, THBS4, THPO, THRA, THRB, TICAM1, TICAM2, TIFA, TIMP1, TIMP2, TIMP3, TIMP4, TLR2, TLR3, TLR4, TLR7, TLR9, TMEM79, TMSB4X, TNC, TNF, TNFAIP2, TNFAIP3, TNFRSF11A, TNFRSF11B, TNFRSF18, TNFRSF1A, TNFRSF1B, TNFRSF8, TNFSF10, TNFSF11, TNFSF12, TNFSF13B, TNFSF14, TNFSF9, TNK1, TOR1A, TP53, TP63, TP73, TPH1, TRA, TRADD, TRAF3, TRAF3IP2, TRAF6, TREM1, TREM2, TREX1, TRG, TRIM14, TRIM21, TRIM24, TRIM25, TRIM33, TRIM38, TRIM58, TRIM63, TRPV4, TSC1, TSC2, TSC22D3, TSLP, TSPO, TWIST1, TYK2, TYMS, TYROBP, UBA7, UBAP1, UBE2E1, UBE2I, UBE2L6, UBE3A, UCHL1, UCP1, UCP2, UGCG, UGDH, UPF1, UROS, USF1, USF2, USP18, USP19, USP2, USP20, USP22, USP37, UXT, VCAN, VCP, VDR, VEGFA, VHL, VIM, VIP, VSNL1, VTN, WASF3, WDR5, WFDC1, WNK3, WNT1, WNT3, WNT3A, WNT5A, WNT7A, WNT7B, WT1, WWC1, WWTR1, XAF1, XBP1, XDH, XIAP, XPO7, YAP1, YOD1, YWHAQ, YY1, ZAP70, ZBED2, ZBTB1, ZBTB10, ZBTB16, ZBTB33, ZBTB5, ZBTB7A, ZBTB7C, ZBTB8A, ZC3H12C, ZEB1, ZEB2, ZFP36, ZFYVE16, ZMIZ1, ZMPSTE24, ZMYND10, ZMYND8, ZNF106, ZNF140, ZNF148, ZNF395, ZNF451, ZNF598, ZNF91, ZYX

Column: ppat.1010867.s017.xlsx-S7_File_sheet_E-Upstream_Regulator
Caption: and 4 dpi showed a negative z-score for tocilizumab (Fig 4C, Biological drug; and **S7 File**)  Upstream Regulator annotations enriched in DEG lists.(XLSX)  Click here for additional data file
Genes (2098): A4GALT, ABCA1, ABCA4, ABCB4, ABCC1, ABCG1, ABL1, ABL2, ACADS, ACAN, ACE2, ACKR1, ACKR2, ACKR3, ACOX1, ACP1, ACSL4, ACTA2, ACTB, ACTL6A, ACVR1C, ACVRL1, ADA, ADAM10, ADAM12, ADAM15, ADAM17, ADAM19, ADAM8, ADAMTS12, ADAMTS18, ADCY5, ADCY7, ADCYAP1, ADGRF5, ADIPOQ, ADIPOR1, ADM, ADM2, ADORA2A, ADORA2B, ADORA3, ADRA1A, ADRA1B, ADRA1D, ADRB1, ADRB2, ADRB3, AEBP1, AFF1, AFP, AGER, AGT, AGTR1, AGTR2, AGTRAP, AHI1, AHR, AIM2, AIMP1, AIP, AIRE, AK1, AKAP13, AKIRIN2, AKR1B1, AKT1, AKT2, AKT3, ALB, ALCAM, ALDH1A2, ALDH1A3, ALDH2, ALKBH5, ALOX12, ALOX15, AMBRA1, AMH, ANG, ANGPT1, ANGPT2, ANKRD17, ANO1, ANO6, ANPEP, ANTXR2, ANXA1, ANXA2, ANXA7, AP3B1, APAF1, APBA3, APC, APC2, APCS, APEX1, APLN, APOA1, APOA4, APOC1, APOE, APOM, APP, AQP1, AQP5, AR, AREG, ARFGEF2, ARHGAP21, ARHGAP31, ARHGAP4, ARHGAP5, ARHGDIA, ARHGDIG, ARHGEF11, ARHGEF28, ARID1A, ARID3B, ARID4A, ARNT, ARNT2, ARRB1, ARRB2, ASAH1, ASCL2, ASNS, ASS1, ASXL1, ASXL2, ATAD2, ATAD3A, ATF1, ATF2, ATF3, ATF4, ATF6, ATG5, ATG7, ATIC, ATM, ATN1, ATP1A2, ATP2A1, ATP2B2, ATP6AP2, ATP8A2, ATR, ATXN3, AURKA, AVP, AXIN1, AZGP1, B2M, B4GALNT1, B4GALT6, BACE1, BACH2, BAG1, BAG6, BAHCC1, BAK1, BAP1, BAX, BCAP31, BCL10, BCL11B, BCL2, BCL2L1, BCL2L11, BCL3, BCL6, BCOR, BDKRB2, BDNF, BEX2, BGLAP, BGN, BHLHA15, BHLHE40, BICD2, BID, BIN1, BIRC3, BIRC5, BLACAT1, BLVRA, BMI1, BMP10, BMP2, BMP4, BMP6, BMP7, BMPER, BMPR2, BMX, BNIP3L, BOK, BPNT2, BRAF, BRCA1, BRD2, BRD4, BRD7, BSCL2, BSG, BTG2, BTK, BTNL2, BTRC, BUD23, C1QA, C1QL1, C1QTNF1, C3, C3AR1, C5, C5AR1, C9, CACNA1A, CACYBP, CALCA, CALR, CAMK4, CAMP, CANX, CAPN3, CARD9, CASP1, CASP3, CASP8, CASR, CAT, CAV1, CAVIN1, CBFA2T3, CBFB, CBL, CBLB, CBLC, CBX3, CCAR1, CCK, CCKBR, CCL1, CCL11, CCL18, CCL2, CCL3, CCL3L3, CCL4, CCL5, CCL7, CCN1, CCN2, CCN3, CCN5, CCN6, CCND1, CCND2, CCND3, CCNE1, CCR1, CCR2, CCR5, CD14, CD2, CD200, CD200R1, CD226, CD24, CD244, CD247, CD274, CD28, CD36, CD38, CD3E, CD4, CD40, CD40LG, CD44, CD46, CD47, CD5, CD5L, CD6, CD69, CD7, CD70, CD80, CD81, CD82, CD86, CD8A, CD9, CDC42, CDC73, CDH1, CDH11, CDH13, CDH5, CDK1, CDK19, CDK2, CDK4, CDK5R1, CDK8, CDKN1A, CDKN1B, CDKN2A, CDON, CDX1, CDX2, CEACAM1, CEACAM3, CEBPA, CEBPB, CEBPD, CEBPE, CERK, CERS4, CERS6, CETP, CFB, CFLAR, CFTR, CGA, CGAS, CHD4, CHD5, CHEK2, CHI3L1, CHRM3, CHRM4, CHRNA1, CHRNA7, CHTOP, CHUK, CIP2A, CISH, CITED1, CITED2, CKAP2L, CLCA2, CLCN5, CLDN1, CLDN6, CLDN7, CLEC10A, CLEC11A, CLEC12A, CLEC14A, CLEC1B, CLEC2A, CLEC4G, CLOCK, CLTC, CLTRN, CLU, CNDP2, CNOT3, CNOT7, CNPY3, CNR1, CNR2, CNTF, COL18A1, COL1A1, COL2A1, COL3A1, COL4A1, COL4A3, COL5A1, COL9A1, COLQ, COMMD1, COMMD3-BMI1, COP1, COPS4, COPS5, COPS6, COQ7, CORT, CPXM1, CR1L, CR2, CREB1, CREB3L1, CREB3L2, CREBBP, CREM, CRH, CRP, CSDE1, CSF1, CSF1R, CSF2, CSF2RA, CSF2RB, CSF3, CSF3R, CSNK2A1, CSNK2A2, CSNK2B, CST5, CTBP1, CTBP2, CTCF, CTDSP1, CTF1, CTLA4, CTNNAL1, CTNNB1, CTNNBIP1, CTNS, CTSB, CTSD, CTSG, CTSK, CTSS, CUL1, CUL3, CUL7, CUX1, CX3CL1, CXCL10, CXCL12, CXCL16, CXCL2, CXCL3, CXCL5, CXCL8, CXCR2, CXCR3, CXCR4, CYB561A3, CYBA, CYBB, CYP19A1, CYP1A1, CYP1B1, CYP26B1, CYP2E1, CYP2J2, CYSLTR1, DAB2IP, DCN, DCTN4, DCX, DDIT3, DDIT4, DDR1, DDX17, DDX3X, DEF6, DEPTOR, DES, DGCR8, DGKZ, DHX9, DIABLO, DICER1, DIO1, DIO3, DKC1, DKK1, DKK2, DLG1, DMD, DMP1, DNAH8, DNAJB6, DNASE2, DNM2, DNMT1, DNMT3A, DNMT3B, DOCK8, DOK1, DOK2, DPH5, DPP4, DPYSL2, DRAP1, DRD2, DSCAM, DSCAML1, DSP, DTX1, DUSP1, DUSP11, DUSP16, DYRK1A, DYSF, E2F1, E2F2, E2F3, E2F4, E2F5, E2F6, E2F7, E2F8, EBF1, EBI3, ECD, ECM1, ECSIT, EDN1, EDN3, EDNRA, EEF1A2, EEF1D, EFEMP1, EFNA1, EFNA2, EFNA3, EFNA4, EFNA5, EGF, EGFL7, EGFR, EGLN1, EGLN3, EGR1, EGR2, EGR3, EGR4, EHD2, EHF, EHMT1, EIF2AK2, EIF2AK3, EIF2AK4, EIF2S1, EIF3E, EIF3M, EIF4E, EIF4EBP1, EIF4EBP2, EIF4G2, ELANE, ELAVL1, ELF1, ELK1, ELK3, ELK4, ELL, ELL2, ELMO1, ELN, ELOVL2, ELOVL3, EMD, EMP2, ENG, ENO1, EP300, EP400, EPAS1, EPCAM, EPHA2, EPHB1, EPHB2, EPHB4, EPHX2, EPM2A, EPO, EPOR, EPRS1, ERBB2, ERBB3, ERBB4, EREG, ERG, ERN1, ERVW-1, ESR1, ESR2, ESRP1, ESRP2, ESRRA, ETS1, ETS2, ETV1, ETV3, ETV4, ETV5, EWSR1, EXOSC10, EZH2, EZR, F10, F2, F2R, F2RL1, F2RL3, F3, F7, FAAH, FABP1, FABP4, FABP5, FADD, FAM3B, FANCC, FANCD2, FAS, FASLG, FAT1, FBN1, FBXL16, FBXL5, FBXO25, FBXO32, FBXO42, FBXO44, FBXW7, FCER1G, FCER2, FCGR1A, FCGR2A, FCGR2B, FEM1A, FES, FEV, FFAR3, FGF1, FGF10, FGF18, FGF19, FGF2, FGF21, FGF3, FGF7, FGF8, FGFR1, FGFR2, FGFR3, FGFR4, FH, FHIT, FHL2, FKBP10, FKBP5, FLI1, FLOT2, FLT1, FLT3, FLT3LG, FN1, FOLR1, FOS, FOSB, FOSL1, FOSL2, FOXA1, FOXA2, FOXC2, FOXF1, FOXF2, FOXL2, FOXM1, FOXO1, FOXO3, FOXO4, FOXP1, FOXP3, FOXQ1, FSCN1, FSHB, FSHR, FTO, FUS, FUT7, FXYD5, FYB1, FYN, FZD5, FZD7, FZD8, FZD9, G6PD, GAB2, GABARAP, GABARAPL1, GABARAPL2, GALNT4, GALNT6, GAPDH, GAS2L3, GAS6, GAST, GATA1, GATA2, GATA3, GATA4, GATA6, GBP2, GCG, GCH1, GDF11, GDF2, GDF9, GDNF, GFAP, GFI1, GH1, GIMAP1-GIMAP5, GIP, GJA1, GLI1, GLI2, GLIS2, GLUD1, GNA12, GNA14, GNA15, GNAI2, GNAI3, GNAQ, GNAS, GNB1, GNB2, GNLY, GNRH1, GON4L, GPBAR1, GPC3, GPER1, GPI, GPR132, GPR183, GPR34, GPR37, GPR4, GPRC5A, GPRC6A, GPS2, GPX1, GRB10, GREM1, GRHL2, GRM5, GRN, GRP, GSK3A, GSK3B, GSN, GSTO1, GTF2I, GZMB, H1-2, H1-6, H2AX, H2AZ1, HAS1, HAVCR1, HAVCR2, HBB, HBEGF, HCAR1, HDAC1, HDAC11, HDAC2, HDAC3, HDAC4, HDAC5, HDAC6, HDAC7, HDAC8, HDC, HDGF, HERC5, HEY1, HEY2, HFE, HGF, HHEX, HIC1, HIF1A, HIF1AN, HIF3A, HIPK2, HLA-A, HLA-G, HLX, HMGA1, HMGA2, HMGB1, HMGCR, HMGXB4, HMMR, HMOX1, HNF1A, HNF1B, HNF4A, HNRNPA1, HNRNPA2B1, HNRNPAB, HNRNPK, HNRNPL, HNRNPR, HNRNPU, HOXA10, HOXA3, HOXA4, HOXA5, HOXA7, HOXA9, HOXB4, HOXB5, HOXC8, HOXD10, HOXD3, HPS1, HPSE, HRAS, HRG, HSD11B1, HSD11B2, HSF1, HSP90AA1, HSP90B1, HSPA5, HSPA9, HSPB3, HSPB6, HSPB8, HSPD1, HSPG2, HTATIP2, HTR7, HTT, HVCN1, IBSP, ICAM1, ICMT, ID1, ID2, ID3, ID4, IDH1, IDH2, IDO1, IFI16, IFI30, IFIH1, IFIT2, IFNA10, IFNA14, IFNA16, IFNA17, IFNA2, IFNA21, IFNA4, IFNA5, IFNA6, IFNA7, IFNA8, IFNAR1, IFNAR2, IFNB1, IFNE, IFNG, IFNGR1, IFNGR2, IFNK, IFNL1, IFNL2, IFNL3, IFNL4, IFNLR1, IFNW1, IFRD1, IGBP1, IGF1, IGF1R, IGF2, IGF2BP1, IGF2BP3, IGFBP1, IGFBP2, IGFBP3, IGFBP5, IHH, IKBKB, IKBKE, IKBKG, IKZF1, IKZF2, IKZF3, IL10, IL10RA, IL10RB, IL11, IL11RA, IL12A, IL12B, IL12RB2, IL13, IL15, IL15RA, IL17A, IL17F, IL17RA, IL18, IL19, IL1A, IL1B, IL1RN, IL2, IL21, IL22, IL23A, IL24, IL25, IL27, IL27RA, IL2RA, IL2RB, IL2RG, IL3, IL31, IL32, IL33, IL33R, IL37, IL4, IL4R, IL5, IL6, IL6R, IL6ST, IL7, IL7R, IL9, IL9R, ILF3, ILK, ING2, INHA, INHBA, INHBB, INPP5D, INS, INSIG1, INSR, INTS11, IPMK, IQGAP2, IRAK1, IRAK3, IRAK4, IREB2, IRF1, IRF2, IRF2BP1, IRF3, IRF4, IRF5, IRF6, IRF7, IRF8, IRF9, IRGM, IRS1, IRS2, ISG15, ITCH, ITGA1, ITGA11, ITGA3, ITGA4, ITGA5, ITGA6, ITGAE, ITGAL, ITGAM, ITGAV, ITGB1, ITGB2, ITGB3, ITGB6, ITGB7, ITK, JAG1, JAG2, JAK1, JAK2, JAK3, JARID2, JUN, JUNB, JUND, JUP, KAT2A, KAT2B, KCNJ10, KCNK2, KCNN4, KCNQ1, KCTD11, KDM1A, KDM2B, KDM3A, KDM3B, KDM4D, KDM5B, KDM6B, KDM8, KDR, KEAP1, KIDINS220, KISS1, KIT, KITLG, KL, KLF1, KLF10, KLF11, KLF14, KLF2, KLF3, KLF4, KLF5, KLF6, KLF7, KLHL22, KLKB1, KLRB1, KLRD1, KMT2A, KMT5B, KNG1, KRAS, KRT10, KRT17, KRT18, L2HGDH, LAIR1, LAMA5, LAMB2, LAMC2, LAMP1, LARP1, LASP1, LAT, LATS1, LATS2, LBP, LCK, LCN2, LCP2, LDB1, LDLR, LECT2, LEF1, LEP, LEPR, LGALS1, LGALS3, LGALS3BP, LGR4, LIF, LILRB1, LILRB4, LIMA1, LIMS1, LIMS2, LIN9, LIPE, LIPG, LITAF, LLGL2, LMNA, LMNB1, LMO2, LOX, LOXL1, LOXL2, LPA, LPAR1, LPL, LRBA, LRIG1, LRP1, LRP1B, LRP5, LRP6, LRPAP1, LRRC32, LRRC8E, LSS, LTA, LTBP4, LTBR, LY6E, LY6K, LY96, LYN, MACROH2A1, MAD2L2, MAFB, MAFF, MAFG, MAGEA11, MAML1, MAOA, MAP1S, MAP2K1, MAP2K2, MAP2K3, MAP2K4, MAP2K6, MAP2K7, MAP3K1, MAP3K11, MAP3K14, MAP3K4, MAP3K7, MAP3K8, MAPK1, MAPK10, MAPK11, MAPK14, MAPK3, MAPK7, MAPK8, MAPK8IP1, MAPK9, MAPKAP1, MAPKAPK2, MAPT, MARCHF2, MARK2, MARK4, MAS1, MASTL, MAT1A, MAVS, MAX, MBD2, MBD3, MBP, MC1R, MCAM, MCL1, MDK, MDM2, MDM4, MECOM, MECP2, MED1, MED12, MED14, MED16, MEF2A, MEF2C, MEF2D, MEIS2, MEOX2, MERTK, MESP1, MET, METTL3, MFAP2, MFAP5, MGAT1, MGAT3, MGAT5, MIA, MICU1, MIF, MITF, MKNK1, MKNK2, MKX, MLIP, MLLT3, MLST8, MMP1, MMP12, MMP14, MMP2, MMP8, MMP9, MNT, MOG, MPL, MPO, MRAS, MRC1, MRE11, MRPL12, MRTFA, MRTFB, MSC, MSI2, MSR1, MST1, MST1R, MSTN, MTA1, MTBP, MTOR, MTUS1, MUC1, MUC4, MXD1, MXI1, MYB, MYBL2, MYC, MYCBP, MYCN, MYD88, MYF6, MYH10, MYL2, MYLIP, MYOC, MYOD1, MYRF, MYZAP, NAB2, NAE1, NAMPT, NANOG, NBEAL2, NBR1, NCAM1, NCF1, NCF4, NCOA1, NCOA2, NCOA3, NCOA4, NCOA6, NCOR1, NCOR2, NCR1, NCR2, NCR3, NCSTN, NDFIP1, NDRG1, NDUFA13, NEDD9, NEIL2, NELFA, NELFB, NELFCD, NELFE, NET1, NEU3, NEUROG1, NF2, NFAT5, NFATC1, NFATC2, NFATC3, NFATC4, NFE2L2, NFKB1, NFKB2, NFKBIA, NFKBIB, NFKBIE, NFYA, NFYB, NGF, NGFR, NGLY1, NHERF1, NHLRC1, NIBAN2, NID1, NKRF, NKX2-1, NKX2-3, NKX3-1, NLRC5, NLRP12, NLRP3, NLRX1, NME1, NMRAL1, NOD1, NOD2, NODAL, NOG, NONO, NOS1, NOS2, NOS3, NOSIP, NOSTRIN, NOTCH1, NOTCH2, NOTCH3, NOTCH4, NOX1, NOX4, NPC1, NPC2, NPM1, NPPA, NPPB, NPPC, NPR1, NPS, NQO1, NR0B2, NR1D1, NR1H2, NR1H3, NR1H4, NR1I2, NR1I3, NR3C1, NR3C2, NR4A1, NR4A2, NR4A3, NR5A2, NRAS, NREP, NRF1, NRG1, NRG2, NRL, NSD2, NSUN6, NT5E, NTF3, NTN1, NTRK1, NTRK2, NUPR1, ODC1, OGA, OGT, OLR1, OMG, ONECUT1, OPA1, OPRM1, OR51E2, ORAI1, ORMDL3, OSCAR, OSM, OSMR, OTUB2, P2RX7, P2RY1, P2RY2, P2RY4, P4HB, PA2G4, PACS1, PADI2, PAEP, PAF1, PAK1, PAK2, PAK4, PARG, PARK7, PARP1, PARP14, PARP9, PARPBP, PAWR, PAX3, PAX5, PBX2, PCBP1, PCBP2, PCDH11Y, PCGF2, PCYT1A, PDCD1, PDCD4, PDCD5, PDE4A, PDE4B, PDE4D, PDE6B, PDGFB, PDGFC, PDIA6, PDK1, PDK4, PDLIM2, PDX1, PECAM1, PELI1, PELP1, PEMT, PF4, PFKFB3, PGF, PGK1, PGR, PHB1, PHF10, PHLPP2, PIAS2, PIK3C3, PIK3CA, PIK3CB, PIK3CG, PIK3R1, PIK3R2, PIKFYVE, PIM1, PIM2, PIM3, PIN1, PITX2, PKD1, PKM, PKNOX1, PKNOX2, PKP2, PLA2G10, PLA2G2A, PLA2G2D, PLA2G4A, PLA2G5, PLA2G6, PLA2R1, PLAAT4, PLAG1, PLAGL1, PLAGL2, PLAT, PLAU, PLAUR, PLCB1, PLCD1, PLCG1, PLCG2, PLD1, PLG, PLIN1, PLIN2, PLK1, PLK2, PLK4, PLN, PLP1, PML, PNPLA2, PNPLA8, PNPT1, POFUT1, POLG, POLR2A, POLR2M, POMC, PON1, POR, POSTN, POU2AF1, POU2F1, POU5F1, PPARA, PPARD, PPARG, PPARGC1A, PPBP, PPID, PPIF, PPM1A, PPM1B, PPP1CA, PPP1R13L, PPP1R1B, PPP2CA, PPP2R5A, PPP3CA, PPP3R1, PPP5C, PPT1, PRDM1, PRDM16, PRDM4, PRDX1, PRDX2, PRDX4, PRKAA1, PRKAA2, PRKAG3, PRKAR1A, PRKAR2B, PRKCA, PRKCB, PRKCD, PRKCE, PRKCI, PRKCQ, PRKCZ, PRKD1, PRKD2, PRKDC, PRKG1, PRKN, PRL, PRMT1, PRNP, PROC, PROCR, PROKR1, PSEN1, PSEN2, PSMB11, PSMB8, PSMC5, PSMD10, PSME3, PTAFR, PTBP1, PTBP3, PTCHD4, PTEN, PTGER2, PTGER4, PTGES, PTGIS, PTGS1, PTGS2, PTH, PTH1R, PTHLH, PTK2, PTP4A1, PTP4A3, PTPN1, PTPN11, PTPN2, PTPN22, PTPN3, PTPN6, PTPRE, PTPRJ, PTPRR, PTX3, PURA, QKI, RAB11FIP1, RAB7A, RAB7B, RABL6, RAC1, RAC2, RACK1, RAD21, RAD51AP1, RAD51C, RADIL, RAF1, RAG1, RAG2, RALA, RALBP1, RALY, RAMP3, RAP1GDS1, RAPGEF4, RARA, RARB, RARRES2, RASSF1, RASSF5, RB1, RB1CC1, RBCK1, RBL1, RBL2, RBM17, RBP3, RBP4, RBPJ, RBX1, RC3H1, RC3H2, RCAN1, RCE1, RCOR1, REL, RELA, RELB, REN, RET, RETN, RETNLB, RFX1, RGMB, RGS10, RGS2, RGS20, RHBDF2, RHEB, RHO, RHOA, RHOH, RHOJ, RICTOR, RIGI, RILP, RIPK1, RIPK2, RLIM, RLN2, RNASE1, RNASE2, RNASEH2A, RNASEH2B, RNASEL, RND3, RNF138, RNF20, RNF216, RNF31, ROCK1, ROCK2, ROR1, ROR2, RORA, RPL13A, RPL23A, RPS6KA4, RPS6KA5, RPS6KB1, RPS6KB2, RPSA, RPTOR, RRAD, RRP1B, RTKN, RTN4, RUBCN, RUNX1, RUNX2, RUNX3, RUVBL1, RXFP2, RXRA, RXRB, RYK, S100A4, S100A8, S100A9, S100P, S1PR1, S1PR2, S1PR3, SAA1, SAFB, SAMHD1, SAMSN1, SASH1, SATB1, SAV1, SBDS, SCARB1, SCD, SCGB1A1, SCGB3A2, SCNN1A, SDC1, SDCBP, SEC22B, SEL1L, SELP, SELPLG, SEMA3A, SEMA7A, SENP1, SENP2, SENP3, SERPINA1, SERPINA3, SERPINA4, SERPINC1, SERPINE1, SERPINE2, SERPINF1, SERPINH1, SETD2, SETD7, SF1, SFN, SFPQ, SFRP1, SFRP4, SFRP5, SFTPA1, SFTPB, SGCD, SGPL1, SH2B3, SH3BP2, SH3KBP1, SH3RF1, SHARPIN, SHC1, SHH, SIM2, SIN3A, SIN3B, SIRT1, SIRT6, SIX5, SKAP1, SKP2, SLA, SLC12A6, SLC13A1, SLC15A4, SLC16A1, SLC16A2, SLC22A5, SLC40A1, SLC4A5, SLC6A1, SLC9A1, SLC9A3, SLIT2, SLPI, SMAD1, SMAD2, SMAD3, SMAD4, SMAD5, SMAD6, SMAD7, SMARCA2, SMARCA4, SMARCA5, SMARCB1, SMARCC2, SMARCD3, SMARCE1, SMCR8, SMO, SMOC2, SMPD1, SMPX, SMURF1, SMURF2, SMYD5, SNAI1, SNAI2, SNCA, SND1, SNRPB, SOAT1, SOCS1, SOCS3, SOCS6, SOD1, SOD2, SOD3, SOST, SOX10, SOX11, SOX12, SOX17, SOX18, SOX2, SOX4, SOX5, SOX6, SOX7, SOX9, SP1, SP100, SP110, SP3, SPARC, SPDEF, SPHK1, SPHK2, SPI1, SPIB, SPINT2, SPP1, SPRY1, SPRY2, SPRY4, SPTAN1, SPTLC1, SPTLC2, SPZ1, SQSTM1, SRC, SREBF1, SREBF2, SRF, SRGAP1, SRSF1, SRSF2, SRSF3, SSB, SSTR2, ST6GALNAC1, ST8SIA1, STAM, STAT1, STAT2, STAT3, STAT4, STAT5A, STAT5B, STAT6, STEAP3, STING1, STK11, STK3, STK4, STK40, STMN1, STOX1, STRA6, STRAP, STRN, STS, STUB1, SUCNR1, SUCO, SULT2B1, SUMO1, SUMO2, SUMO3, SUPT5H, SUV39H1, SUZ12, SYK, SYNPO, SYVN1, TAB1, TAC1, TAC4, TAF4, TAF4B, TAL1, TAP1, TAPBP, TARDBP, TASL, TBK1, TBP, TBX2, TBX21, TBX4, TBX5, TBXT, TCF12, TCF3, TCF4, TCF7L2, TCL1A, TCOF1, TEAD1, TEAD2, TEAD3, TEK, TENM1, TERF2IP, TERT, TET2, TF, TFAP2A, TFAP2B, TFAP2C, TFAP4, TFDP1, TFE3, TFEB, TFF3, TFPI2, TFRC, TGFA, TGFB1, TGFB1I1, TGFB2, TGFB3, TGFBR1, TGFBR2, TGFBR3, TGM2, THBS1, THBS2, THBS4, THOC1, THPO, THRA, THRB, THY1, TIA1, TICAM1, TICAM2, TIFA, TIMP1, TIMP3, TIMP4, TIRAP, TLE1, TLN1, TLR2, TLR3, TLR4, TLR7, TLR9, TMBIM1, TMBIM6, TMPO, TMPRSS4, TMSB4X, TNC, TNF, TNFAIP2, TNFAIP3, TNFAIP6, TNFRSF11A, TNFRSF11B, TNFRSF13B, TNFRSF18, TNFRSF1A, TNFRSF1B, TNFRSF6B, TNFRSF8, TNFRSF9, TNFSF10, TNFSF11, TNFSF12, TNFSF13B, TNFSF14, TNFSF15, TNFSF18, TNFSF4, TNFSF9, TNIP1, TNK1, TOB1, TOR1A, TOR2A, TOX, TP53, TP53BP2, TP63, TP73, TPH1, TRA, TRADD, TRAF2, TRAF3, TRAF3IP2, TRAF3IP3, TRAF6, TRB, TRD, TREM1, TREM2, TREX1, TRG, TRH, TRIM14, TRIM21, TRIM24, TRIM28, TRIM29, TRIM37, TRIM38, TRIM8, TRPC1, TRPM2, TRPM7, TRPS1, TRPV2, TRPV4, TSC1, TSC2, TSC22D3, TSLP, TSPO, TTN, TWIST1, TWIST2, TXK, TXN, TXN2, TXNIP, TYK2, TYROBP, UBA1, UBA7, UBE2I, UBE2V1, UBQLN2, UBR1, UCHL1, UCN, UCN2, UCP1, UCP2, UGDH, ULBP1, ULK4, UPF1, UPF2, UQCC3, USF1, USF2, USP14, USP18, USP19, USP22, USP7, VANGL2, VASP, VAV1, VAV2, VAV3, VCAN, VCP, VDR, VEGFA, VEGFC, VGLL3, VGLL4, VHL, VIM, VIP, VIPAS39, VIPR1, VLDLR, VPS33B, VTCN1, VTN, WAS, WDR5, WDTC1, WNT1, WNT2, WNT3, WNT3A, WNT5A, WNT5B, WNT7A, WNT7B, WT1, WWC1, WWOX, WWP2, WWTR1, XBP1, XCL1, XDH, XIAP, XPA, XRCC6, YAP1, YARS1, YOD1, YWHAB, YWHAQ, YWHAZ, YY1, YY1AP1, ZAP70, ZBED2, ZBED6, ZBTB10, ZBTB16, ZBTB17, ZBTB33, ZBTB48, ZC3H12A, ZC3H12C, ZDHHC2, ZEB1, ZEB2, ZFP36, ZFPM1, ZMIZ1, ZMPSTE24, ZMYND10, ZNF106, ZNF148, ZNF395, ZNF598, ZUP1, ZYX
